Paper: PMC11375535
Source: Rummagene, which extracts columns of genes from supplementary tables. Genes are given as human symbols even where the study used another organism, and not in the table's order.

Column: jcav15p5204s1.pdf-1-Unnamed_1
Genes (13): ADCY7, CDC25B, CLIC4, CORO1C, HMGA2, HYCC1, IGF2BP2, IGF2BP3, MAP4K4, MELTF, MTHFD2, MYO1B, RRAS2
